Paper: PMC5525356
Source: Rummagene, which extracts columns of genes from supplementary tables. Genes are given as human symbols even where the study used another organism, and not in the table's order.

Column: 12931_2017_Article_625.nxml--Significant_genes_in_the_Apoptosis_pathway
Caption: all SNP-by-ETS interactions included in the identification analysis in the LifeLines study, p-values of 1**6**  Genes significantly enriched in the Tumor Necrosis Factor pathway. Effect estimates (Bint in mL FEV1) and p-values from the SNP-by-ETS exposure interaction analysis in LifeLines are givenPathway analysisGene NameJUNMAP2K4TNFAIP3NFKBIETNFRSF1BFADDMAP3K7CASP8NFKB1
Genes (22): APAF1 BAK1 BCL2 BCL2L1 BCL2L11 BNIP3L CASP8 CASP9 FADD FAS GZMB HRK IRF2 JUN MAP2K4 MAPK10 MYC NFKB1 NFKBIE TNFRSF10B TNFRSF1B TNFRSF21

Column: 12931_2017_Article_625.nxml--Significant_genes_in_the_p38_MAPK_pathway
Genes (16): CREB1 HMGN1 HSPB1 MAP2K4 MAP2K6 MAP3K5 MAP3K7 MAP3K9 MAPK14 MAPKAPK2 MAX MEF2A MYC PLA2G4A TGFB2 TGFBR1

Column: 12931_2017_Article_625.nxml--Significant_genes_in_the_Tumor_Necrosis_Factor_pathway
Genes (9): CASP8 FADD JUN MAP2K4 MAP3K7 NFKB1 NFKBIE TNFAIP3 TNFRSF1B
